Gene lists read by software from the paper's tables and supplementary files (Rummagene). Names were converted to human gene symbols, whatever the organism studied; row order is not kept.

Genes (100): ADCY2, ADCY3, ADCY7, ADCY8, ADCY9, ADORA2B, ADRA1A, ADRA1B, ADRA1D, ADRB3, ATP2A1, ATP2A2, ATP2A3, ATP2B2, ATP2B3, ATP2B4, AVPR1A, BDKRB1, BDKRB2, CACNA1A, CACNA1C, CACNA1F, CACNA1H, CALM1, CALM2, CALM3, CALML3, CAMK2A, CAMK2D, CAMK2G, CAMK4, CCKBR, CD38, CHRM1, CHRM2, CHRNA7, CYSLTR1, CYSLTR2, DRD1, DRD5, EDNRA, EDNRB, EGFR, ERBB4, GNA11, GNA14, GNAL, GNAQ, GRIN2A, GRM1, HRH1, HRH2, HTR2C, HTR7, ITPKA, ITPKB, ITPKC, ITPR1, LTB4R2, MYLK, MYLK4, NOS1, NTSR1, P2RX1, P2RX2, P2RX6, P2RX7, PDE1B, PDE1C, PDGFRA, PLCB1, PLCD1, PLCD3, PLCD4, PLCE1, PLCG2, PLCZ1, PLN, PPIF, PPP3CB, PPP3CC, PPP3R1, PRKACA, PRKACG, PRKCA, PRKCB, PRKX, PTAFR, PTGER3, PTK2B, RYR2, RYR3, SLC25A4, SLC8A1, SLC8A2, STIM2, TACR2, TACR3, TBXA2R, VDAC3
Column: pone.0145322.s011.xlsx-Sheet1-Unnamed_1
Caption: calcium signaling pathway was due to 81 DEGs and 19 other genes or transcripts (**S8 Table**)  Genes and Transcripts contributing to KEGG Calcium Signaling Pathway enrichment in GSEA.These genes and transcripts from the evaluated TCGA dataset contribute to the enrichment of the KEGG Calcium Signaling Pathway in non-malignant samples.(XLSX)  Click here for additional data file

Genes (38): AKT3, CCND1, CCND2, CISH, ELF5, ESR1, FOS, GCK, GRB2, JAK2, MAPK1, MAPK10, MAPK13, MAPK14, MAPK3, MAPK8, NFKB1, PIK3CA, PIK3CD, PIK3CG, PIK3R1, PRLR, SHC1, SHC3, SHC4, SOCS1, SOCS3, SOCS4, SOCS5, SOCS6, SOCS7, SOS1, SOS2, STAT3, STAT5A, STAT5B, TNFRSF11A, TNFSF11
Column: pone.0145322.s014.xlsx-Sheet1-Unnamed_1
Caption: of MAPK kinases and PI3K kinases is abundant however prolactin itself is not enriched (**S11 Table**)  Genes contributing to KEGG Prolactin Signaling Pathway enrichment.These genes and transcripts from the evaluated TCGA dataset contribute to the enrichment of the KEGG Calcium Signaling Pathway in non-malignant samples.(XLSX)  Click here for additional data file

Genes (72): ACTB, ADCY3, ADCY5, ADCY9, CACNA1C, CACNA1F, CACNA2D1, CACNA2D3, CACNA2D4, CACNB1, CACNB2, CACNB4, CALM1, CALM2, CALM3, CALML3, CAMK1D, CAMK1G, CAMK2D, CAMK2G, CAMK4, CCND1, CD38, CDKN1A, EEF2K, EGFR, FOS, GNAI2, GNAI3, GNAO1, GNAQ, GUCY1A2, ITPR1, KCNJ2, KCNJ3, KCNJ5, MAPK1, MAPK3, MAPK7, MEF2C, MYL6, MYL9, MYLK, MYLK4, NFATC2, NFATC3, NFATC4, NPR1, NPR2, PIK3CA, PIK3CD, PIK3CG, PIK3R1, PLA2G4A, PLCB1, PPP1CB, PPP1R12A, PPP1R12B, PPP1R12C, PPP3CB, PPP3CC, PRKAB1, PRKAB2, PRKACA, PRKCA, PRKCB, PTGS2, RCAN1, RHOA, ROCK1, ROCK2, RYR3
Column: pone.0145322.s013.xlsx-Sheet1-Unnamed_1
Caption: multiple kinases, phosphatases, and calcium or potassium channel proteins that participate in hormone signaling (**S10**)  Genes contributing to KEGG Oxytocin Signaling Pathway enrichment.These genes and transcripts from the evaluated TCGA dataset contribute to the enrichment of the KEGG Calcium Signaling Pathway in non-malignant samples.(XLSX)  Click here for additional data file

Genes (27): ADCY3, ADCY5, ADCY9, ATF2, ATP1A1, ATP1A2, ATP1A4, ATP1B1, ATP1B2, ATP1B3, CREB3, DUOX2, DUOXA2, GNAQ, GPX2, GPX3, GPX6, GPX7, GPX8, GSR, ITPR1, LRP2, PAX8, PLCB1, PRKACA, PRKCA, PRKCB
Column: pone.0145322.s015.xlsx-Sheet1-Unnamed_1
Caption: multiple kinases, phosphatases, and calcium or potassium channel proteins that participate in hormone signaling (S10–**S12**)  Genes contributing to KEGG Thyroid Hormone Synthesis Pathway enrichment.These genes and transcripts from the evaluated TCGA dataset contribute to the enrichment of the KEGG Calcium Signaling Pathway in non-malignant samples.(XLSX)  Click here for additional data file

Paper: PMC4687717
